Paper: PMC4873527
Gene lists read by software from the paper's tables and supplementary files (Rummagene). Names were converted to human gene symbols, whatever the organism studied; row order is not kept.

Column: 204_2015_1572_MOESM4_ESM.xlsx-DEGs-Gene_Symbol
Caption: Supplementary material 4 (XLSX 339 kb)
Genes (1600): HNRNPA1, GRB10, DUSP3, AGPAT3, SRARP, ZNF234, PDZK1, SOX13, LRP8, GLA, ABHD5, BLOC1S2, TAB2, AKIRIN2, ATP6V1E1, CNBP, SPTLC3, CEP63, CDK6, SLC6A4, RNF169, NCOA7, VPS13B, RELT, MTHFD1L, ADNP, RNF145, FGB, EDRF1, YPEL2, SLC38A12, EPHA2, STAM2, WDR26, ADAMTSL4, IKBIP, HMOX1, SFN, APPBP2, GABARAPL1, SGK2, COPZ1, ZFY, NGEF, NKD2, RABGEF1, ZFAT, MBD4, EDN1, BLOC1S6, ZFAND5, SIN3B, CNN1, GCLC, EIF1AX, PPP1R16A, B3GALT6, SYTL1, TTC17, ELL2, CLYBL, MICU1, DOCK1, H2AC20, SENP5, GINS4, CEMIP, PCYOX1L, GUF1, BRCC3, CHEK1, TIMP1, ACBD5, AQP3, GJB1, PLPPR1, DCDC2, NEMP1, USP37, ALG14, MDM4, KIAA0232, CUX1, SCAF11, TBL1Y, NETO2, KEAP1, PPM1D, TRIAP1, PDE9A, ZBTB33, IL11, RIN3, PLPP3, TIA1, TNRC6A, DRAM1, USP34, ELP4, PSKH1, ASPM, ZNF646, SRGAP2, ENPP1, FBRSL1, CCDC183, TNFRSF10A, GATAD2A, PGBD3, PRKCA, PRKCI, EXOC4, ABTB3, DDX3X, ZYG11B, TARDBP, MSANTD3, AKR1B1, ASRGL1, MTCH2, FOXA2, TSKU, ZFAND2B, DNAJB4, GCNT3, SNTB1, MGST2, FAM222A, ARB2A, MYBL1, ITGAV, ADGRG1, LRP10, HACD2, ONECUT1, PLK1, RELN, GCAT, GFPT1, FAM111A, GOLGA4, SYNCRIP, ESCO2, SERBP1, OBI1, SLC25A28, FADS2, ATG7, EXOC1, SIPA1L1, SMYD3, VPS13A, SGK3, AMBRA1, HSPA5, PEMT, WAPL, GCKR, ETS2, HTT, QTGAL, BDP1, VMP1, CDC6, RAB5IF, EDA, SLC51B, COLEC11, ERC1, TSNARE1, IFIT1, REEP2, CD9, ENO3, ZDHHC11, ASB3, ITIH1, TBC1D8, LMTK1, MYO6, BKGD, WDR36, PLXNA2, SLC67A1, RFK, PANX1, SULT1C2, ARHGAP18, RGMB, ACTA1, KIAA1217, KLHL8, BSN, PTBP3, S100A16, ART4, IFNLR1, TOR1AIP2, PWP2, CDC40, CCDC9B, SFXN2, DIAPH3, DMD, PALLD, BCLAF1, OSGIN2, NCS1, PHTF1, NBAS, STK38L, PAQR9, RRP1B, F5, GIGYF2, RBM17, ADCK2, CDO1, ATP9A, FGFR3, SLC7A5, NAA30, ZNF101, TMEM141, COBL, FARP1, SH3RF1, UBD, UPP1, OGT, UTRN, IFT172, ELOB, TNNI2, H2AC6, MAN2A1, RGS10, KIRREL2, BIRC5, REEP6, ACSM2A, CPS1, BBC3, HMGCR, PEG3, MAP3K14, LCOR, MT-ND5, CD248, COG6, NUP54, SOCS1, FZD1, PARD6B, AOC3, DNAJA1, TNFRSF12A, IGF1R, C6orf89, AIG1, SLCO4C1, ATG2B, REEP3, MAGEH1, CYP1A1, FOXQ1, FITM2, OSBPL2, RAB11FIP4, MAT2A, ARHGEF18, UBXN8, IL4R, C1QTNF6, LRRC8A, KDM3A, ZBTB7B, CLDN14, ACSL4, ANGPTL2, XRCC4, SUB1, ANGEL2, MIMS2, ISG20, LDAF1, HSPA1A, DDX5, CHRNA5, SLC22A31, GLRX, JPT1, UGGT1, RAD18, APOC3, DIO1, CCNG2, GATA6, DUSP6, XPNPEP3, MED23, NFYA, HIP1, RALGAPA2, SIPA1L3, MT1X, MPP1, SOWAHD, ME2, MAPK13, EFR3B, BICRAL, KATNAL1, SMAD9, ASNSD1, PHLDA1, BMS1, NEK4, MVK, GMDS, GLUD1, GFI1, FRAS1, TBC1D20, TPR, BAX, FAM241B, FAM117B, ZNF362, ABT1, NOP2, SPCS3, SGK1, MBL2, COL18A1, ITPK1, PIGK, PGM2, CREB1, FABP1, TALDO1, ABR, TNRC18, LDHD, LONRF1, CHD9, SAV1, TCF3, KIAA1671, KRT23, GDF15, RAP2B, METTL25B, PDSS2, FHIT, NR3C1, MPP7, IL1R2, PITPNC1, IFRD1, CEP95, BBS9, GLIPR1, SLC22A3, SLC25A37, BRMS1L, MAPT, PXMP2, RAB40B, ZC3H8, NEDD4L, STAR, CBX7, PCYOX1, CPQ, HMMR, RAD17, ASB9, SRXN1, TNFRSF1A, NT5DC1, CTBP2, CTIF, RHBDF2, DHCR24, ZHX3, GNL2, CEBPA, DHX9, SPRY4, UTP20, SEC31B, DIS3L2, SORL1, LGALS2, FLVCR1, UBE2K, CRY1, MMAB, CYP51A1, HS2ST1, BYSL, PLEKHA1, SP5, FAM20A, TCP11L1, BCAN, EFCAB11, ATF3, FAM161A, RAD23B, RXRA, RP2, CADPS2, PPP1CB, PDLIM5, LRWD1, RAB3GAP1, C2CD2L, ANKRD36, TNFRSF21, FAM177A1, FAM117A, NR1H4, SH3KBP1, FAS, ANXA9, RCAN1, GPHN, NECTIN1, FAM135A, PTP4A2, TRPV1, RPS6KB1, KLHL20, SLC16A5, HSPA12A, SSUH2, CA5A, GCLM, GSE1, SLU7, TMEM117, FOXC1, MAL2, ZBTB5, PDE4A, CDH1, UBE2C, PLEKHG3, IFI27L2, CD83, TESC, INAVA, TNS3, AKR1B10, PTS, WFIKKN1, ZBTB38, CDKAL1, EXOSC9, ABCC6, RHOC, SBNO1, NUP205, CAST, TF, NR2F2, TLE5, EP400, IMMP2L, CSNK2A2, HERPUD1, FAM241A, ADK, CEACAM1, NOPCHAP1, MPZL1, ETFB, RIMS3, DHX57, IER5, LIME1, MVB12B, ZNF516, ADAM9, SHANK2, ANXA3, SYNE2, USP24, F11, BMF, RAB10, AKR1D1, EPOR, COMMD10, RBM41, AQR, ACYP2, LSS, SAR1A, APBB2, NXPE3, MAP2K6, DPYSL2, ASF1A, DLG3, PNP, PPIP5K2, CRADD, SMC3, MCF2L, FECH, TBC1D24, PCSK6, TUBB6, WASF3, SLC2A1, COG3, TRAPPC6A, ARL5B, ACTA2, FAM171A1, SMOX, POGLUT1, TOM1L2, TMCO4, ITGA1, ATMIN, FANCL, NDUFC2, AHCYL2, PPFIBP1, TOR1A, AKAP12, RNFT2, RNF19A, CMTM3, SLC25A23, CEP70, DGKG, PRNP, SRSF8, IMPA2, VPS26B, MSRA, WDR75, AKR1C1, CDH16, ANKRD36C, EGR1, LRBA, TMEM181, HMGA2, ARRDC2, MYO5B, SMOC1, IL32, ADH6, WDR54, MED17, PPAT, PPP1R18, GJC2, MSH6, MXD1, ZHX2, SLC30A10, PTPRN2, PTPN21, FBXO34, FGGY, METTL3, ANKRD17, SLC39A11, CEP43, ZFX, ABCB1, SLC35E2B, SLC24A1, ANGPTL8, SLC38A1, PXDC1, VIRMA, METTL9, YIPF5, JUND, IQGAP2, PROCR, ZBTB34, SUSD3, LARP1B, ADRA2C, TNS4, KANK4, GGNBP2, RC3H1, TIAM2, GPC6, KBTBD7, PAPOLA, GRK5, YY1, GNG7, JAG1, GLS, FKBP9, PLCXD1, NIPAL3, HHAT, BCAT1, ETF1, PPARGC1A, POLA1, GLUL, GGA2, AREG, DNAAF5, INTS7, SPIDR, TFF3, PDE12, SMAD7, PLK3, PHGDH, INPP1, ABRACL, LRRC3, MAP2K4, HSD17B7, BHMT, CDCA7, G3BP2, CLCC1, AQP11, SIK3, SESN1, ODR4, PCOLCE2, EFCAB14, MOSPD1, NOLC1, EVL, GPRC5C, NEDD9, CENPE, B3GNT3, GABRE, RPH3AL, PDLIM2, LCAT, ARID2, TBC1D1, PHLDA2, CCN1, SLC19A2, MT-CO1, ASPH, IER5L, AKAP9, EIF5, SRA1, TM9SF3, E2F8, SERPINA11, ASAH2B, SERPINA4, PAXBP1, CHD2, CCDC85C, HMGCS1, RALA, AXIN2, STEAP3, LIPC, TLNRD1, BTRC, VPS4B, DYNC1I2, IRS1, ZKSCAN1, FADS3, ANGPTL1, TUBB2A, VSNL1, SGTB, ADORA2B, PTPRK, PBX2, PDGFC, ITPRID2, ITPR2, ABHD4, GTSE1, THBS1, MTF2, SUGCT, TAP1, ARK2N, SESN2, HDAC4, LRRC20, DISC1, AP1G1, CACNA2D4, TTC28, FGFR1, CCDC77, NUP107, VEZT, AURKA, CDADC1, SAPCD2, ZNF165, DEPDC7, PYM1, EXO1, CDR2L, PSD3, FBXO30, SORD, OPA1, SAMD4A, LOC389831, COL4A6, RPTOR, RSRP1, BCL2L11, UBXN2B, CHD7, STX6, SOX5, GNAZ, FUT8, IER2, DEMA1, CEP76, SYNE3, GREB1, PDS5B, CPEB4, LIF, IPO9, CPB2, PTGR1, HEATR5A, BLOC1S5, SACK1D, SUMF1, GLT8D1, IK, ZNF587, CHCHD6, ZDHHC14, BAZ1A, ZBTB4, TBC1D9B, MYO1D, SH3D19, TRAPPC9, HEPACAM, PRAG1, TLN1, ABCA1, PAH, SMO, SLC13A3, CLCN5, C1S, TSHZ1, TECPR2, ATP8B3, EIF4E2, HLCS, ZC3HAV1, SERPINB1, HSCB, ALMS1, PLEKHO1, LMBRD2, CABLES2, STOM, GMPPB, CCDC57, DUSP1, CDC20, CA14, DENND1A, CADM1, GALNT10, PDCD4, GSR, TPD52L2, ETNK1, NUSAP1, FAM217B, TMEM8B, PPM1H, DHRS7B, TMC6, TSLIG1, TCIM, DAB2, TEP1, INKA2, S100P, MT1B, PPP1R3C, METRNL, RIC1, GAB2, AIFM2, THAP6, UBQLN1, ATAD2, FST, PARP14, LRRC37A2, TMEM86B, NUDT4, LPAR6, MR1, METTL8, NFIA, SLC43A2, DTL, CHST13, RDH11, BICC1, NEURL2, NFE2, NUDT21, GNL3L, NAGS, NKIRAS1, STC2, ATP2A2, RIT1, BACE1, SPON2, XPA, CEMIP2, UTP25, RIF1, ZCCHC14, TP53I3, COL2A1, WWOX, PCF11, PRKAB2, ANKHD1, ZSCAN5A, ZNRF3, SSC4D, SCFD1, USB1, ABCB6, KDELR2, HNRNPDL, PSPH, DOCK4, SPOPL, POP1, MVP, THADA, BCKDHB, APOC1, SCLT1, HNRNPD, GBP2, COMMD7, ACVR1, TMEM64, MAOB, CLPB, MICAL2, CYP2W1, FAXDC2, MTA3, TUBA4A, ZNF746, KRTAP3-1, HCFC1R1, MMP11, GRPEL2, HNRNPH2, ODAM, MNX1, BRF2, MCL1, MKLN1, ZFP64, PPARA, FRY, GLUD2, MT1H, MOCOS, DHX15, KCNJ10, SOD2, KRT18, RAB27A, TMCC1, FBXO38, NUP153, SH3GLB1, WAC, RALGAPB, SLC2A14, KCTD9, TRMT6, ASCC3, FAM151A, GRAMD4, MCM10, SERTAD2, HM13, IL11RA, AJUBA, OGA, DCUN1D4, FAM120C, CENPF, FBXO17, FAM20C, LRMDA, HKDC1, WIPI1, PPP4R3A, CENPP, C2orf72, BTG3, BACH1, LONRF3, BCR, PURB, HPS5, MAP4, DHX29, GTF2IRD1, PIP4K2B, AGXT, TP53BP2, TBX2, MBNL3, ARMC9, DET1, IQSEC1, TRIM24, EPS8L2, MGME1, MYLK, FAM149B1, AP2A2, HMGXB4, MTHFD2, RBM12, PGAP3, SMARCE1, VWA8, TMEM139, MAN1A2, FER, OAZ2, ITPRIP, LPP, FARS2, CAVIN2, USP47, SERTAD1, SNX29, VAV3, ATP9B, CD58, NMNAT3, NUPR1, TM4SF1, TMT1A, CLDN4, LHPP, SLC40A1, NME7, PSME3IP1, MTR, HNRNPA3, COMP, POU2AF1, CIPC, SERPINE1, COX20, SPOCK2, MSI2, PM20D2, TPP2, AASS, CTSC, BTBD9, BTG2, TIGAR, PRR7, ADAP2, MAFG, HAMP, NOL4L, P2RY2, RAB3GAP2, PEA15, USP30, CSTPP1, RASD1, TMX4, ADM, TBL1X, DYM, FZD4, APOB, SPP1, BAGE, MDM2, PLD1, UGT2B11, INPP5A, ITCH, SH2D5, EHBP1, UBE2H, KMT2A, TNFRSF10B, TNFRSF19, TP53INP1, OSBPL3, TPM4, TRIM15, STX8, BCAS3, PIP5K1B, ACOT2, SERPINA3, PLAAT3, ABAT, FAAH2, F7, EPB41L5, ROCK1, FAF1, TNFRSF11A, PHF3, LRP11, MFF, TLN2, IL6R, EHD4, DDC, STK39, RGL1, NCOA3, TRNP1, PAQR8, TRIB1, RHBDL2, CWC27, CARD10, PCBP2, AGFG2, SLC7A6, FGA, TTC7B, STARD4, KIF16B, ENOX2, SQSTM1, CDKN2C, ZRANB3, PSRC1, KLHL21, DSN1, GDPD5, CCDC91, MMD, ECHDC1, TBC1D5, HSBP1, MTNAP1, ETV6, NSD2, CEP350, USP54, CLDN19, ERP27, LARGE1, FNBP1, HSP90AA1, GXYLT1, AFP, PIF1, ZFP36, ZZEF1, LRFN4, PPP1R9A, DDX21, USP48, JUNB, G3BP1, SNRNP48, TRIM4, TFPI, SLC3A2, FOXN3, RSL1D1, PIGZ, AGAP1, KDM5A, TMEM123, SLC4A11, PDGFA, DKK1, BIRC3, CDK5RAP2, CEBPD, SAT1, CYP24A1, SEC14L1, CNOT2, SUPT3H, NPEPPS, ZBTB24, AGR2, KIF20A, AMDHD1, AP1S3, DYNC1LI2, SLC5A11, BHMT2, COG5, IGF2, YME1L1, SKI, PNPLA3, ERGIC1, ZNF638, SWAP70, ERBB2, FANCC, MTERF4, WDR3, TBC1D3F, ARMC8, NOS1AP, IBTK, LOXL4, MED18, HSP90B1, IPO5, NUP160, SIL1, CGNL1, NSFL1C, MPP3, ATXN7L3B, OSMR, PRP4K, SEPHS2, BMAL1, ARHGAP39, TGM2, ACOT11, ADAT2, RABGAP1L, MBP, SLC22A23, FANCI, LMCD1, NUP58, FMO5, GOT1, ARHGEF39, GPT2, BICD1, NACC2, GPATCH11, EHMT1, GPCPD1, PIMREG, RAVER2, ERCC5, PCSK5, FTO, NAA16, PGBD2, KALRN, VASP, MGA, WDR7, ARHGAP35, SLC2A3, MFN1, TBX3, ADH4, GNB1L, CAT, EMP2, PALS1, CDC42EP4, SNAI1, OSGIN1, PAN2, HOXA3, GLS2, C3orf52, TMPRSS6, MT-CYB, NICN1, SHB, DEPP1, APOA5, KHNYN, PARD3, NFKBIA, ATP11A, EIPR1, RGN, MMS22L, WDR48, NQO1, EXOC6B, PPP2R5C, BPNT2, RMDN2, U2SURP, ST3GAL1, LIMD2, GADD45A, KAZALD1, GTF2I, TMEM50B, CAMK2D, ZNF395, STAU2, BCL6, AHCTF1, ARID5B, WDR70, KIF1B, GPAM, TNFSF12, OSBPL10, TUBB3, PLCB1, ST3GAL6, RMND5A, PIK3C2B, BAMBI, ROR1, CYP8B1, SREBF1, VTI1A, RHBG, NDE1, LAMC1, SCFD2, IDI1, FGG, RPRD2, TOP2B, SFT2D2, TXNRD1, HNRNPUL2, LGALS3, SENP7, CDC14C, SLC13A5, ICAM1, SLC2A4RG, MYO10, ANKRA2, LEAP2, TCEA3, MT2A, PPP3CA, MAD1L1, SCD, TMEM183A, CHD1, DBNDD2, GNG4, TBC1D22A, FDXR, PRDM11, DTNB, GOPC, ELF4, AKR1C3, TRMT10A, C8A, RHOB, VAC14, SRSF10, MDH2, HEATR1, SERF2, SLC31A1, NAPG, RUNX1, ABCC2, BNIP3L, ARLN, SLC48A1, TANC1, PCSK9, NR4A1, TENT5A, GMFB, FOCAD, ARIH2, TRIM35, FAM133B, KDM4C, NR0B2, AIF1L, EIF2AK4, MRPL50, TSN, SLC35G2, DYRK2, SRP72, SPHK2, STING1, ZFR, SLC2A2, PCCA, DDIAS, SPRING1, NSMCE2, TMEM80, PC, CD109, MSMO1, ANTXR1, TDG, PEG10, APOBEC3B, POC1A, STOX1, LRP5, ARHGAP26, ARGLU1, ACOT13, HMGB3, TRIP12, TSLIG2, PLGRKT, SLC25A41, CRYM, IQCK, PTPMT1, CHST15, L3HYPDH, PUS10, LIFR, EPHX2, FERRY3, CDKN1A, SLC6A14, PTPRM, DLGAP5, BTBD7, REST, ALDH1B1, ACAT2, FZR1, NIN, RASAL2, SLC25A51, RELB, CSTF3, GZF1, CYP2J2, LRIG1, RNFT1, RMC1, TIMM21, FBXO25, CCDC171, ARHGAP44, QTMAN, CLCN6, ZCWPW1, ZNF79, HOXC9, IDH3A, SOWAHA, NLN, S100PBP, SLC47A1, BABAM2, PDLIM3, POLH, GSTA1, GMNN, JUN, TNNC1, ZBTB43, HOMEZ, UBE4B, PECR, MPZL3, ACSS2, POLI, NBPF14, GALNT16, CCNB2, MEIS1, CTNNBIP1, PITPNM2, PPARG, TMEM97, SCN9A, ZNRF1, LOC101929773, SGCB, SLC23A2, MAFF, ZSCAN29, TMEM248, SLC38A6, IRX3, FBXW7, SLC39A6, MGST1, AFDN, GLDC, SCARA3, IER3, SMAD5, SH3PXD2A, SERPINB8, EPRS1, ATE1, RTN3, TEX19, SNN, TAF1, ABTB2, STX3, IKBKG, ITPRIPL1, MICALL2, HAUS6, GK, IMPA1, SKA1, DOK6, PIM1, ADCY9, MAGED1, GPR107, GADD45B, BANP, SLC9D1, TACC3, RHOBTB1, CFL2, PUM2, ITGA2, DHFR, DLX4, SOAT2, H4C2, INSIG2, RAPH1, SASH1, ITPR1, WWTR1, NUBPL, IFT80, MYO1A, CCL20, GM2A, CMSS1, FOXA1, KAT6A, FRMD5, SAA4, ABCC1, MTTP, TNFRSF14, PRR15L, ALDH3A2, SOWAHC, HNRNPU, SPECC1, CHKA, LDAH, MAP3K6, GLRX5, STK17A, CDC73, MYO5C, PLK2, ZBED8, MTSS1, SAPCD1, ACSM2B, HEY1, SEC24A, ITPRIPL2, PCNA, ERG28, SMN1, MAPK1IP1L, SERPINA6, RBM4B, KIF1C, ZC3H11A, TBC1D16, ERRFI1, FAM3B, CDHR3, CRYL1, IQCE, SLCO2B1, SLC2A8, OPTN, RALB, IGFBP1, ABCG2, C4BPA, ING5, NBR1, HES1, SORBS2, RRAD, AVEN, ALDH6A1, NCLN, ACER3, KLF6, MT1A, FILIP1L, MTDH, CORO2A, NDRG4, CHD6, MARVELD3, RFFL, MICAL1, TAB3, PDGFRL, RSRC1, KLHL14, FOSL2, ZNF438, DHRSX, HSD11B2, FAM199X, HS3ST3B1, CCPG1, CENPA, CLEC16A, SUCLA2, TUBB8, PDGFRB, MCM8, ARL8A, PLAC8, FGD4, LTA4H, FNDC3B, VPS35, RPL22L1, JADE2, POLR3E, MGMT, FBXL5, PLAU, CD47, SRPK1, ELK4, SORBS1, ELMO3, RIOK3, TIMP3, MBNL2, COMMD1, SLX4, ORC2, TMED6, SLC1A2, JADE1, TANGO6, ASXL2, TJP1, RIPK2, UHRF1, OGG1, HOXD1, MAP4K4, PROX1, AKAP17A, KLB

Column: 204_2015_1572_MOESM4_ESM.xlsx-Correlation_with_adducts-GeneSymbol
Caption: Supplementary material 4 (XLSX 339 kb)
Genes (32): CMSS1, PEMT, MSRA, IER5, GNAZ, ZNF79, TIGAR, SGTB, SMYD3, TCF3, ZHX3, VMP1, PIF1, SLC6A14, AP2A2, IMMP2L, MMD, TTC7B, GXYLT1, AURKA, SCFD2, QTMAN, PLK1, LSS, NETO2, NSMCE2, BTG3, SAPCD2, PTBP3, ZFP64, PGBD2, CCNB2

Column: 204_2015_Article_1572.nxml--Pathway
Caption: Pathway analysis (Table **1**)  Genes significantly altered by at least 1.5-fold in response to BaP with same direction of regulation in HCC signature set and their respective biological processesGATA6–CA5AALDH6A1ADH6LIPCSREBF1GPAMMSMO1EPHX2
Genes (9): TNFRSF10B, GLS, LRP8, NFYA, PLAU, TNFRSF11A, TNFRSF21, SMOX, TXNRD1

Column: 204_2015_Article_1572.nxml--Up
Genes (11): BIRC3, GLA, CD58, SLC25A28, MAFF, ABCC1, TNFRSF12A, NQO1, B3GNT3, CCL20, ITGA2

Column: 204_2015_Article_1572.nxml--Down
Genes (10): IL11, AKR1D1, ENO3, ACER3, BHMT, PNPLA3, CYP8B1, PEMT, LSS, DGKG

Column: 204_2015_Article_1572.nxml--Unnamed_3
Genes (9): MSMO1, EPHX2, GATA6, ADH6, LIPC, ALDH6A1, SREBF1, CA5A, GPAM
